Paper: PMC12332021
Source: Rummagene, which extracts columns of genes from supplementary tables. Genes are given as human symbols even where the study used another organism, and not in the table's order.

Column: 41598_2025_Article_14813.nxml-Table_1-Unnamed_0
Genes (8): CD4, MSH5, CD1A, SLC25A5, GPANK1, CLIC1, BAG6, C6orf47

Column: 41598_2025_14813_MOESM5_ESM.xlsx-Foglio1-Unnamed_1
Genes (9): MSH5, SLC25A5, CD4, GPANK1, CLIC1, PRB3, CD1A, BAG6, C6orf47
